Gene lists read by software from the paper's tables and supplementary files (Rummagene). Names were converted to human gene symbols, whatever the organism studied; row order is not kept.

Genes (34): HTR1B, ACTBL2, GARS1, CTTN, NKX2-5, CBX6, NFATC3, MED28, CTBP1, MYH7, MYL4, SBF1, DOCK7, PRKG1, TERT, SRC, SRF, CREM, NEB, DMPK, BMP10, PI4KA, HBB, HTR7, MTPN, RAI1, RYR1, YBX1, BMPR1A, KCNE1, ITPR2, PDE9A, SDHA, HDAC1
Column: 12935_2026_4169_MOESM4_ESM.xlsx-Sheet1-Unnamed_46

Genes (35): GBA1, MYL6B, NRG1, CCDC3, TACR2, BIN1, UTRN, PODXL, MYOG, HSD11B2, ENO1, NRP1, SCN1A, NF1, TRIM72, TNNT1, GIPC1, ITPR3, PPARA, ID2, PIAS1, ADRA2A, ZDHHC21, MAP3K7, NFATC4, MAP3K20, DAG1, KCNH2, LCP1, BNIP3, SLC22A5, CRISPLD2, IFIH1, TPM1, CTNNBIP1
Column: 12935_2026_4169_MOESM4_ESM.xlsx-Sheet1-Unnamed_47

Genes (34): F2R, NFE2L2, ATP1A3, GBE1, DOCK5, GPER1, KCNMA1, SURF1, CCNI, NFATC3, ITGA2, KCNJ2, SLC6A18, PTEN, POLG, CRY1, GATA5, OLFM2, TERT, CCN4, PPARG, TP53, TACR1, PDGFB, DES, ADRA2B, NOTCH1, SEPTIN9, TMEM119, MTMR14, IFNG, ARHGAP6, SLC18A3, UTRN
Column: 12935_2026_4169_MOESM4_ESM.xlsx-Sheet1-Unnamed_48

Genes (33): VWA1, NOS3, TNF, ADAMTS1, ADRA2C, DGUOK, ANK2, DCANP1, KCNMA1, PRDM6, PAX8, ID2, BSCL2, CCN3, PPP3CA, CPLX1, KIF1A, APOD, TACR3, GDAP1, CRYAB, PI16, SLC25A1, PTGIR, TPM2, CD151, CACNG7, KCNMB1, NOTCH2, KCNJ3, LDB3, NR4A3, PPARA
Column: 12935_2026_4169_MOESM4_ESM.xlsx-Sheet1-Unnamed_49

Genes (33): FGF13, CD164, DMD, SNAP25, SOX6, DOCK4, CSRNP1, PPARGC1A, CRYAB, REM1, LMOD2, SCN1B, ADRB2, TPM3, RHOA, SMN1, KIT, NDUFA1, IGF1, CAMK2A, KCNJ5, MYOCD, GFPT1, NOTCH4, DDR2, PRKCA, DOCK7, NOTCH1, NR4A3, TBXA2R, POLRMT, ANO10, LDB3
Column: 12935_2026_4169_MOESM4_ESM.xlsx-Sheet1-Unnamed_50

Genes (32): PNPLA6, DARS2, KCNJ8, MYL10, APOE, MYBPC1, STIM1, TNNI3, ADCY10, RANGRF, FKBP14, ATP2A2, RHOA, ADAMTS1, COXFA4, GRK2, DYNC1H1, PARP1, MYO1B, CSRP1, RBPMS2, TTN, MYOCD, PTBP1, SMN2, JCHAIN, CAMK2D, AMPD1, NDRG2, FKBP1A, PLA2G2C, CD44
Column: 12935_2026_4169_MOESM4_ESM.xlsx-Sheet1-Unnamed_51

Genes (32): PRKAR1B, POTEE, CD9, TWF1, GLA, IGF1R, NDUFA6, KCNN2, IGF2, P2RY6, MYL7, VAMP1, MFN2, ATP2B4, FKBP1B, LMOD3, CACNA1S, AQP1, CALCA, PDGFB, CSRP2, AFG3L2, TBCD, CAPN2, CTNNA3, DAPK3, DNM2, RGS2, ARHGAP42, MYH11, SGCD, ADIPOQ
Column: 12935_2026_4169_MOESM4_ESM.xlsx-Sheet1-Unnamed_52

Genes (32): NDUFB3, TSPYL1, FOXO1, AMPD3, TWNK, DOCK5, PSAP, ADAMTS1, SERPINE1, GSTM2, MYL6, DES, CHCHD10, DPAGT1, CFLAR, RGS4, WNT4, P2RX4, RBPMS2, CLP1, MYPN, KCNQ1, ACE2, AQP2, MYO1A, KIT, CTSL, RGS2, ACTA2, ADRA1B, BIN1, TK2
Column: 12935_2026_4169_MOESM4_ESM.xlsx-Sheet1-Unnamed_53

Genes (32): MYLK, ADRA1A, RANGRF, JAG1, MESP1, NOL3, DLG1, SPX, GLE1, MACF1, RGS4, MYO1C, TPM2, PDGFA, BMP2, UBA1, CHMP5, LAMA2, RNF207, AQP3, NDUFB9, SLC38A3, PDE9A, ACTA1, DOCK4, FOXO3, IGFBP3, CYCS, SUCLG1, SELENON, GUCY1A1, RPL3L
Column: 12935_2026_4169_MOESM4_ESM.xlsx-Sheet1-Unnamed_54

Genes (31): NDRG4, AQP4, NKX2-5, CHURC1, ROCK1, DMD, PPP1R12A, MYOCD, VCP, MDM2, MYH3, ACTA1, G6PD, CYSTM1, MYO5A, PYGM, MYL4, PDGFB, TPM3, IGFBP5, LAMB1, BDNF, EHD3, TYMP, HTRA2, SMAD3, SETD3, NDUFB10, PRKAG3, MRTFB, CHAT
Column: 12935_2026_4169_MOESM4_ESM.xlsx-Sheet1-Unnamed_55

Genes (32): LDB3, AHCY, MYL2, B4GAT1, TTN, LAMB2, BMP4, NPNT, IL6, MYO6, DDX21, PDGFRB, ANXA6, SHH, ADRA2A, CAV1, PPARA, MYH11, DMPK, SMAD4, NDUFS1, SLC9A1, RYR1, AQP6, CIRBP, MEF2D, MRTFA, GNA11, RAPSN, HAND2, VRK1, PPP1R12B
Column: 12935_2026_4169_MOESM4_ESM.xlsx-Sheet1-Unnamed_56

Genes (33): ALDH2, MEF2A, CACNA1A, ABAT, BMP2, CNBP, NEBL, ADRA2B, ATG5, MDM2, RYR1, PLAT, ALG14, GNAS, PPARG, CKB, GATA4, MYLK, DEGS1, NDUFS2, MAP3K5, NR4A1, NPR1, SGCB, BMPR2, IL6R, MYO9A, ITGA3, LAMC1, SCN4A, SPHK1, TNFRSF1A, DNAJB4
Column: 12935_2026_4169_MOESM4_ESM.xlsx-Sheet1-Unnamed_57

Genes (33): SOD2, PLAU, NPR2, EMD, ADRA2C, TMEM43, MEF2C, SLC52A2, TNFRSF1B, BAG3, MMP2, NEUROG1, MYO9B, DNAJB1, ADCY5, NDUFS3, MYH6, CLIC4, RYR3, KCNMA1, MEIS1, IL10, DRD1, KCNB2, HRC, ANG, IFIH1, KAT2B, PALMD, BMPR1A, SHH, PPP3CA, MSTN
Column: 12935_2026_4169_MOESM4_ESM.xlsx-Sheet1-Unnamed_58

Genes (32): PLXNA1, MMP9, GHSR, PLA2G3, CYBA, DRD2, FGF12, PAK1, DOK7, COL18A1, BCAN, SIL1, MYH7, MYOCD, SPG11, DNAJB6, SIX1, KCNQ1, SH3TC2, MEF2D, VMA21, ATP1A2, HSP90AA1, SMAD5, IL12A, TRPC3, EMILIN1, SCN4A, NDUFV1, BMPR2, PRKCA, MYH6
Column: 12935_2026_4169_MOESM4_ESM.xlsx-Sheet1-Unnamed_59

Genes (32): FLVCR1, DSC2, DNAJB9, YY1, SMAD7, GJA5, NDUFS4, TNNC1, IL12B, TGFB3, PAWR, COPS6, ADCY10, SLC2A1, ZDHHC21, CALML5, MTMR14, MYOC, FXR1, MNAT1, BMP4, SMPX, RHOA, MYH7, POLR3A, MAP3K5, ANO5, ATP2B1, ADRB2, ORMDL3, COLQ, ATP7A
Column: 12935_2026_4169_MOESM4_ESM.xlsx-Sheet1-Unnamed_60

Genes (31): NR4A3, MYOC, DYSF, KCNIP3, SLC16A1, SMARCD3, DSG2, ITGB1BP2, COX17, MMP2, SGCG, SSH1, MCAM, XBP1, AK9, SELENON, DOCK4, TNFAIP3, DNTTIP2, PLA2G1B, ITGA2, MYOD1, GRK2, POPDC1, IL13, FOXP1, SLC25A4, ATP2B4, OBSCN, PLS1, NDUFS6
Column: 12935_2026_4169_MOESM4_ESM.xlsx-Sheet1-Unnamed_61

Genes (31): PLS3, NDUFS8, MEGF10, TPM1, SPAST, MYBPC3, NFATC3, FKTN, SOD2, COX5B, DSP, YY1, MLLT6, CASQ1, DSTN, MYOG, JUP, PLA2G2A, SMAD4, TIFAB, TBK1, BMP10, LDB3, MMP9, IL18, SLC8A2, DAG1, PDLIM5, REEP1, MYB, CAMK2D
Column: 12935_2026_4169_MOESM4_ESM.xlsx-Sheet1-Unnamed_62

Genes (32): DAPK3, KCNA1, NFATC1, IRAK1, BHLHE41, PLA2G4A, ALDOA, COX6A1, SPG7, SLC25A21, MYO1E, TWF1, SOX9, MYO3A, TRIM63, ORAI1, ERLIN2, SMN1, MDK, BIN1, DTNA, PARVA, GMPPB, NOTCH1, VIPR2, MYH8, DUSP14, NDUFV2, MYD88, MYH6, TNNT2, OXT
Column: 12935_2026_4169_MOESM4_ESM.xlsx-Sheet1-Unnamed_63

Genes (30): EDN1, SUPT16H, MYO5B, MYL12B, PRKG1, NF1, NFATC3, MED28, LRP12, MYH7, EDNRA, KCNJ2, FHL1, RGS2, MAP3K5, PLA2G5, DES, GDPD2, PNPT1, NPPA, OXTR, GPER1, ITGA2, STIM1, CCNF, COX6B1, OPA1, SF1, CAV3, SRF
Column: 12935_2026_4169_MOESM4_ESM.xlsx-Sheet1-Unnamed_64

Genes (32): MYL2, UBQLN2, DLG1, TBX2, ATP5F1A, ADCY6, COX6C, ANK2, RGS4, PLCB2, CORO1B, EDN2, KCNQ1, EEF2, CASQ2, FZD7, NPPB, RBM10, SLC25A46, ACTN2, PDE5A, NOTCH3, VAMP1, ITGB3, ATP2A2, ATF4, TNNC2, NOS3, CARMIL1, P2RX1, TRIM32, NF1
Column: 12935_2026_4169_MOESM4_ESM.xlsx-Sheet1-Unnamed_65

Genes (31): FKBP1B, PLPP7, LPIN1, DDR2, EFHD1, NOTCH1, TK2, HADHA, HACD1, NFE2L2, DMD, COX7A1, APLN, PLCB3, JAK2, AIFM1, KIT, ATP2B4, MYL3, ROCK1, RRM2B, NPR1, P2RX3, TBX3, EDN3, CHKB, NPY5R, TNNT1, DUSP22, REM1, BECN1
Column: 12935_2026_4169_MOESM4_ESM.xlsx-Sheet1-Unnamed_66

Genes (29): P2RX4, KLF4, GHRL, FLNC, MYL4, RHOA, PNPLA8, NPR3, PLCB4, CAV3, DMPK, TRIP4, MLIP, DDR2, CORO1B, KCNIP2, EIF1, EDNRA, RPS6KB1, COX7A2, TPM2, TNFRSF1A, JUN, ATP2A2, RANGRF, POLG2, ZEB1, HADHB, NPPA
Column: 12935_2026_4169_MOESM4_ESM.xlsx-Sheet1-Unnamed_67

Genes (28): PRRT2, PPP1CA, PIK3C2A, OPRL1, EDNRB, ABAT, TPM3, CTNNA3, PDE1A, P2RY6, SHROOM4, ATP1A1, PAK2, TGFB1, COX8A, SCN5A, ATP2A2, CTDP1, SYNE2, YARS2, RNF207, HEXB, SORBS3, HDAC3, TPM2, EIF2S1, HES5, MYOCD
Column: 12935_2026_4169_MOESM4_ESM.xlsx-Sheet1-Unnamed_68

Genes (28): TTN, CTDP1, KBTBD13, PRKG1, NDUFAF1, EMD, CALD1, PDE9A, PDGFB, ATP2B4, ATP1A2, VEGFA, CHP1, IRAK4, VPS13A, TWF1, DRD1, HINT1, SGCA, CPE, ADIPOQ, HAND2, PDPK1, EIF4A1, OXT, TPM3, PPP1CB, GSK3A
Column: 12935_2026_4169_MOESM4_ESM.xlsx-Sheet1-Unnamed_69

Genes (27): VPS18, RRM2B, AGTPBP1, EIF4A3, ANXA11, AKAP6, BCL2, PPARG, P2RX4, GSTM2, TREX1, MFN2, PPP1CC, ATP1B1, CTTN, PPARA, SULF2, PRDM6, PDGFB, CACNA1S, TMEM204, ITPR2, VCP, TACO1, SLC9A1, CRIP1, DRD2
Column: 12935_2026_4169_MOESM4_ESM.xlsx-Sheet1-Unnamed_70

Genes (26): CRIP2, MED28, RNASEH2B, ATP6V0A4, NOS1, SCN11A, AVPR1A, ROCK2, PPARG, NMUR2, EIF4E, SPTBN4, PDE9A, DSC2, KCNJ2, GUCY1A1, PPP1R10, TNFRSF1A, HNRNPA1, PDGFRB, MYOCD, SYNE1, RPS6KB1, ENO1, MYH14, TIMMDC1
Column: 12935_2026_4169_MOESM4_ESM.xlsx-Sheet1-Unnamed_71

Genes (27): MYOZ2, PTAFR, ATP2A1, PCSK5, FXR1, PPP3CA, DSG2, PHB1, KAT6A, TNFRSF1B, EIF5, TOMM70, FOXJ2, AMBRA1, ITGA8, HDAC4, KCNK15, F2R, S100A11, CRYAB, ACTA1, ISCU, FDX2, HSPB1, LMCD1, POLG, AVPR1B
Column: 12935_2026_4169_MOESM4_ESM.xlsx-Sheet1-Unnamed_72

Genes (26): PRKAG3, PRKG1, NDUFB11, KCNK17, TPCN2, CSRP1, PRKCA, NPPA, PNKP, PIK3CA, COLQ, AGT, PIAS1, PRKACA, EMP2, CCL5, TOMM70, EHD3, ADCY10, TNPO3, PANK2, PTGER3, TNNC1, RAC1, PDGFB, KY
Column: 12935_2026_4169_MOESM4_ESM.xlsx-Sheet1-Unnamed_73

Genes (25): OBSCN, ACVR1, MAPK7, CSRP2, ANXA6, AKAP9, NDRG4, TNNI1, ACADM, EPAS1, NACC1, ATP2A2, SMPX, FGF12, PIK3R1, DYSF, PTEN, INPP5K, PPARA, DSP, RAC2, PTGS2, PRKACB, MSTO1, ADCY10
Column: 12935_2026_4169_MOESM4_ESM.xlsx-Sheet1-Unnamed_74

Genes (24): ATP6V1B1, ETS2, LYST, TBX18, RNASEH2C, DTNA, TMOD2, RAC3, MAP2K5, TNNT1, SERPINF2, PRKACG, PPARG, COQ5, NR4A1, BBS2, PRKG1, FGF13, AR, P2RX4, CTSD, FOXRED1, RNASEH1, BMP4
Column: 12935_2026_4169_MOESM4_ESM.xlsx-Sheet1-Unnamed_75

Genes (23): TRPC3, CHST14, ACTA2, ATP1B2, TRMU, MYPN, ACADVL, CYB5R3, SERPINF2, FAU, PPP3CA, ACTB, EDN1, NDRG2, ALDOA, OLFM2, STAC3, BMPR1A, ACACB, TWF1, TIGAR, TNNI3K, PRKCA
Column: 12935_2026_4169_MOESM4_ESM.xlsx-Sheet1-Unnamed_76

Genes (23): EDN2, FUS, SLC52A3, CCN1, PON3, HRC, ATAD1, RAP1GDS1, ALG2, SORL1, PRKCB, FGFR1, STT3A, FGF13, PDLIM2, AGK, SMPD3, YY1, PRKCA, FKBP1A, ASB3, BAG1, PRDM6
Column: 12935_2026_4169_MOESM4_ESM.xlsx-Sheet1-Unnamed_77

Genes (24): TBC1D8B, FOXJ2, ADCY10, PRKCD, SRC, MYOCD, EDN3, CYSTM1, RGS2, KCNA1, NR4A3, CAV3, FKBP1B, RGL2, AOPEP, GABRA3, INF2, CHRNA1, PDE4B, SMAD7, TMEM126B, FKBP4, HSP90AA1, TNNI3
Column: 12935_2026_4169_MOESM4_ESM.xlsx-Sheet1-Unnamed_78

Genes (26): KCNJ1, SELENON, EDNRA, DBI, KIRREL1, PDE4D, PRKCE, EXOSC8, CAV3, TWNK, MICAL1, FRZB, ZDHHC21, PTAFR, QKI, KCNA5, SLC25A12, PROK2, BMP4, TACR1, CAMK2B, RGS4, P2RX2, MYBPC3, TOR1AIP1, MAP2K4
Column: 12935_2026_4169_MOESM4_ESM.xlsx-Sheet1-Unnamed_79

Genes (24): SMTN, AARS2, SMAD1, PRKCG, CACNG6, BMPR1A, IGF1, PIK3CA, GARS1, SYNJ1, DCTN3, FLNA, PNPT1, CHRNB1, CAMK2D, SFRP2, KPNA3, MYBPH, MAP3K7, PTGS2, ROCK1, EDNRB, PPP3CA, FXYD1
Column: 12935_2026_4169_MOESM4_ESM.xlsx-Sheet1-Unnamed_80

Genes (24): TOE1, TRMT5, RYR2, CAMK2G, SMAD4, BMP7, FXYD6, ACTN2, MLIP, EMD, AVPR2, SOD2, GPD1L, IGFBP5, POTEI, TWF1, TNNT3, BDKRB2, LAMA2, MYH7, PIK3CG, PRKCH, DNAJB1, FBXL4
Column: 12935_2026_4169_MOESM4_ESM.xlsx-Sheet1-Unnamed_81

Genes (26): SLC5A6, BMPR1A, IL6ST, MAP2K4, DSTN, GFER, ACTA1, SRC, GABARAPL1, MRPL44, PRKCQ, LAMP2, SULF1, POTEJ, TNNI2, MYL2, ARRB2, PRKACA, CHRND, SCNN1B, TERT, SLC6A5, CASQ1, RPS6KB1, CTTN, PKP2
Column: 12935_2026_4169_MOESM4_ESM.xlsx-Sheet1-Unnamed_82

Genes (25): SRC, CCL5, ATP1A4, PLN, PRKG1, MYL3, TRIM63, GFPT1, SLC9A1, DUSP1, MDM2, MYOZ1, ENO1, GADD45B, TLR4, CHRNE, LDHA, BNIP3, MYOT, ITGA2, PRKACB, SMTN, MAP3K7, SURF1, NEDD4L
Column: 12935_2026_4169_MOESM4_ESM.xlsx-Sheet1-Unnamed_83

Genes (24): EZH2, CX3CL1, CHCHD10, GEM, SYNM, DNAJC6, DUT, MAPK1, JARID2, MECP2, TPM1, TIAM1, PRKACG, RGS2, MYL5, ACTC1, UQCRQ, SLC8A1, CAV3, SLC25A26, TRPM4, MYH8, SOD2, TFAM
Column: 12935_2026_4169_MOESM4_ESM.xlsx-Sheet1-Unnamed_84

Genes (24): BMP4, TEK, TNFRSF1A, MEF2C, ATXN3, ERCC8, KCNE5, COQ2, PDE5A, SOD1, TMEM38B, PPP1R12B, RGS4, JUP, F2R, DYNC1I2, TK2, MYH11, MAPK3, GJA4, TERT, VTN, TP53, PKN1
Column: 12935_2026_4169_MOESM4_ESM.xlsx-Sheet1-Unnamed_85

Genes (23): KCNA1, ACTG1, TOP3A, SMPX, FOXO4, MPZ, GLA, DYNLL1, BMPR1A, DDR1, ATP1A1, SULF2, TGFB3, MYBPC3, PAX8, MAP2K1, BECN1, ZNF526, GLI3, ROCK1, TNFRSF1B, TPCN2, SRF
Column: 12935_2026_4169_MOESM4_ESM.xlsx-Sheet1-Unnamed_86

Genes (24): NDUFAF5, NUS1, TNF, BIN1, DOCK5, GNL2, RPS6KB1, KCNE4, TRPC3, DYNLRB1, TMOD1, TRPV5, ATP1A2, ANXA1, SRC, ACTN3, MT-ATP6, ZC3H12A, MAP2K2, MMP14, PI16, PRKACA, SSTR2, KCNJ2
Column: 12935_2026_4169_MOESM4_ESM.xlsx-Sheet1-Unnamed_87

Genes (22): LGMN, NUBPL, TPM1, TACR2, SCN5A, NOL3, SLC7A5, COX20, GNL3, FGF12, KCNQ1, DYSF, ATP1B1, PRKX, GOLGA2, TTN, SEMA6D, MT-CO1, SCN3B, EBF1, STAC3, STAT1
Column: 12935_2026_4169_MOESM4_ESM.xlsx-Sheet1-Unnamed_88

Genes (23): ECH1, GPX3, MAP3K7, MSX1, PTGIR, ADCY10, AP2S1, SUCNR1, SGCA, FGF13, CAVIN1, COL14A1, MTOR, CAMK2A, NOS1, TACR1, NR4A3, KIT, KCNK1, MT-CO3, PUS1, MLIP, TPM2
Column: 12935_2026_4169_MOESM4_ESM.xlsx-Sheet1-Unnamed_89

Genes (24): CTDP1, CLCN1, COA8, ATP2A1, TMEM63C, CAMK2D, TPM3, RBM10, EFHD1, SCN2A, NEFH, MYF5, TERT, PDGFD, SLC9A1, YY1, RHOA, TACR3, ALDOA, SLC25A42, H2AJ, MAP2K3, GAA, RAF1
Column: 12935_2026_4169_MOESM4_ESM.xlsx-Sheet1-Unnamed_90

Genes (24): FKBP1A, NEFL, GTPBP3, MAP2K6, EGR1, ACTA2, DOK7, NPPA, CAPN2, CLCN2, NR4A3, APLN, RNF207, TGFB1, TBCE, MYF6, TPM4, NPNT, SLC4A5, DOCK7, H2AZ1, TBX2, SCN7A, HAND2
Column: 12935_2026_4169_MOESM4_ESM.xlsx-Sheet1-Unnamed_91

Genes (24): NRP1, MYOCD, THBS1, TNFRSF1A, H3-3B, TBXA2R, CLCN7, EHD2, ACE2, GATA4, FKBP1B, MYMK, TSC1, ATP2A2, LMOD1, PTPRO, RBM10, CAV3, ROCK1, NEK1, MYOD1, AKAP6, CSRP3, SLC25A4
Column: 12935_2026_4169_MOESM4_ESM.xlsx-Sheet1-Unnamed_92

Genes (24): POTEF, CFLAR, GYG1, PNPT1, CCN4, MYOG, ATP1A1, TNFRSF1B, ROCK2, INPP5F, ADIPOQ, CLCNKA, PLA2G2F, KBTBD13, HES4, TBX3, ATP2B1, EID1, TMOD1, BCL2, TLR4, RGS2, GAMT, CAMK2D
Column: 12935_2026_4169_MOESM4_ESM.xlsx-Sheet1-Unnamed_93

Genes (25): RYR2, NFATC1, CLCNKB, GMPPB, TNNI3, OXT, REN, NOL3, ATP2A1, P2RX2, TLN1, BRAF, MDM2, HIPK2, EZR, LMNA, TNNC1, SUCLG1, GTF2IRD1, TRIM63, ADAMTS1, EIF5A, GATA4, SLIT2, TNF
Column: 12935_2026_4169_MOESM4_ESM.xlsx-Sheet1-Unnamed_94

Genes (23): ZNF143, FOXO1, WAS, RRM2B, ZFYVE27, TNNI1, MFN2, BCR, MYOCD, NFATC2, SCN1A, HDAC4, MEF2C, NDUFAF2, OXTR, EPAS1, ANKRD2, SORBS2, HNRNPA2B1, ACTG2, TRPV1, POMT2, FXYD6
Column: 12935_2026_4169_MOESM4_ESM.xlsx-Sheet1-Unnamed_95

Genes (23): CACNA1C, HAND2, MGME1, MYOF, TOMM70, PRKN, P2RX1, ADIPOQ, NR4A3, SCN1B, WIPF1, MEF2D, FXYD2, EPS8, TNNT1, FOXO3, HNRNPF, SCNN1B, TCAP, NFATC3, LRP12, TPP1, CALCA
Column: 12935_2026_4169_MOESM4_ESM.xlsx-Sheet1-Unnamed_96

Genes (21): PDGFD, TRPC3, XPNPEP3, SCN2A, P2RX4, GDNF, CAV3, TMOD3, ATG5, UBAP1, MAP3K5, HNRNPH1, CYP2R1, HEXB, ADAMTS1, NID1, YES1, DOCK5, CACNA1D, CAMTA2, ESAM
Column: 12935_2026_4169_MOESM4_ESM.xlsx-Sheet1-Unnamed_97

Genes (20): HNRNPM, BAG3, ANXA11, POF1B, SPX, DOCK4, SGK1, FLNA, GHSR, CCN4, SCN2B, TNNI3K, NOTCH1, MAP3K20, MMP2, YY1, ESD, PDE5A, CLN5, CACNA1F
Column: 12935_2026_4169_MOESM4_ESM.xlsx-Sheet1-Unnamed_98

Genes (19): GRIP2, ASB3, CACNA1S, TPM1, HMGCR, PFKM, GJA1, GPD1L, SCN3A, ACTL8, CLTC, NOTCH2, HSP90AA1, BECN1, MFN2, MCRIP1, ADAMTS1, MMP9, BMP4
Column: 12935_2026_4169_MOESM4_ESM.xlsx-Sheet1-Unnamed_99

Genes (19): SLC4A1, CACNG8, MLIP, NOTCH4, CALD1, GJA5, NR4A3, FIS1, SULF1, MFN2, HSP90AB1, SCN4A, HNRNPA1, FGD4, MNAT1, MKKS, PDE4B, DIAPH3, PFN1
Column: 12935_2026_4169_MOESM4_ESM.xlsx-Sheet1-Unnamed_100

Genes (17): TRAPPC6B, PGAM2, BMP10, NEDD4L, HSPA1A, HNRNPA2B1, SLC5A1, CCN3, CALM1, CAMK2B, FKBP8, AIF1L, PDE4D, SCN4B, CTDP1, SETD3, ATP1B1
Column: 12935_2026_4169_MOESM4_ESM.xlsx-Sheet1-Unnamed_101

Genes (17): HSPA2, CAMK2D, FLNA, HAND2, BIN1, SCN5A, CASQ1, CALM2, YBX1, JAM3, PGK1, SYNM, ADSS1, CAV1, GHRL, SLC5A2, HNRNPK
Column: 12935_2026_4169_MOESM4_ESM.xlsx-Sheet1-Unnamed_102

Genes (18): SPHK1, TRIM72, CAMK2G, KY, AKAP6, TPM3, SCN7A, PIK3CG, PHKA2, MYB, CALM3, ESPN, FOS, GLRA1, HEY2, WNK4, HSPA8, CCR6
Column: 12935_2026_4169_MOESM4_ESM.xlsx-Sheet1-Unnamed_103

Genes (17): GNAO1, PKP2, CALML3, NIPA1, KCNB2, APP, MYD88, KCNE5, SCN8A, ROCK2, FOSB, HSPA9, CASQ1, MYO18B, PHKB, SLC12A3, ACTA1
Column: 12935_2026_4169_MOESM4_ESM.xlsx-Sheet1-Unnamed_104

Genes (18): GAS7, MYOCD, CCDC78, PDGFB, PLA2G12A, SLC15A2, SCN9A, HSPB1, PLN, KDM4A, TRIM63, GPER1, FRZB, SCN1A, RILPL1, NF1, PHKG2, SMPX
Column: 12935_2026_4169_MOESM4_ESM.xlsx-Sheet1-Unnamed_105

Genes (18): KCNE4, TRPC1, CYP4F12, PMP22, SCN10A, NOS3, TCAP, EARS2, FHDC1, HDAC4, PLA2G6, HSPB8, PPARA, ANK2, ITGA7, ORMDL3, TRPM4, FXYD1
Column: 12935_2026_4169_MOESM4_ESM.xlsx-Sheet1-Unnamed_106

Genes (18): CAV3, SGCD, CORIN, PLA2G10, ROCK2, TMEM38B, REM1, PDLIM4, JAG2, PODXL, MIEF2, AKIRIN2, NOTCH3, STAC3, TOMM70, FXYD6, STC1, HSPD1
Column: 12935_2026_4169_MOESM4_ESM.xlsx-Sheet1-Unnamed_107

Genes (16): TREM2, GADD45B, KCNA1, PDE5A, RANGRF, MTOR, HSPE1, SLC8A1, CAMK2D, MICOS13, CCN3, RBM38, BTC, ACTN1, PLA2G12B, CD38
Column: 12935_2026_4169_MOESM4_ESM.xlsx-Sheet1-Unnamed_108

Genes (17): POLG, BECN1, IER3, NPPC, GEM, SLC9A1, CPT1C, PRKACA, MYLK2, DOCK4, AGRN, G6PD, SOX6, CTNNA3, ACTN2, CAMK2G, TACR1
Column: 12935_2026_4169_MOESM4_ESM.xlsx-Sheet1-Unnamed_109

Genes (16): KIF5A, CFLAR, IQGAP1, NDUFA11, GAA, ADCY10, JMJD7-PLA2G4B, GNAS, GSN, PAK1, NPR1, IFITM3, SNTA1, PON1, HNF1A, PRKD1
Column: 12935_2026_4169_MOESM4_ESM.xlsx-Sheet1-Unnamed_110

Genes (15): PON2, ARHGEF1, GSTM2, SCN2B, PRKD1, MESP1, GPX3, IGFBP7, NPY5R, SRI, CNTN1, UMOD, ACTN3, KBTBD13, NPNT
Column: 12935_2026_4169_MOESM4_ESM.xlsx-Sheet1-Unnamed_111

Genes (16): ILF2, TRPV1, DDR2, PRKG1, LAMA2, MYLK3, NOL3, PSTPIP2, LMOD1, COL1A1, TMOD4, STC1, PON3, GSN, MAPK11, FXYD4
Column: 12935_2026_4169_MOESM4_ESM.xlsx-Sheet1-Unnamed_112

Genes (15): ITPR1, PUS7, TAFAZZIN, PSTPIP1, GAMT, MLIP, LMOD3, PPP1R14A, TMOD3, COL1A2, DRC9, GSTK1, LAMB2, WFS1, NMUR2
Column: 12935_2026_4169_MOESM4_ESM.xlsx-Sheet1-Unnamed_113

Genes (16): CACNA1C, SYT2, ISG15, GSTP1, TNNC1, GATA4, TMOD2, CTDP1, TRPM7, OGN, ROCK2, LAMP2, NPHS2, PROX1, DNAJA3, PTAFR
Column: 12935_2026_4169_MOESM4_ESM.xlsx-Sheet1-Unnamed_114

Genes (16): CYP26B1, ARHGEF11, TNNI1, HAND2, COL4A1, P2RY6, PTGS2, ISYNA1, KCNE4, SLC25A23, GATA6, GUCY1A1, PDLIM1, LIG3, VPS13C, SMAD3
Column: 12935_2026_4169_MOESM4_ESM.xlsx-Sheet1-Unnamed_115

Genes (16): PROKR2, KCNK13, GATM, MYL11, RCSD1, SMAD4, KCTD20, PIGG, TNNI2, ACE2, AKAP6, PTBP1, IRAK4, PRKRIP1, LMNA, HCFC1R1
Column: 12935_2026_4169_MOESM4_ESM.xlsx-Sheet1-Unnamed_116

Genes (15): ANKRD2, SMAD7, CHCHD10, COL5A1, GUCY1A2, TNNI3, KCNIP2, SPECC1, ROCK2, HES1, KDM6B, PDE1A, TRPV4, HHAT, SPX
Column: 12935_2026_4169_MOESM4_ESM.xlsx-Sheet1-Unnamed_117

Genes (16): EHD3, PDGFB, RGS2, MYOF, NLN, TNNT2, LBH, HES4, GTF2IRD1, TANGO2, PDLIM7, OR51E2, LRP4, MEF2A, VPS35, SCN3A
Column: 12935_2026_4169_MOESM4_ESM.xlsx-Sheet1-Unnamed_118

Genes (16): COL5A2, MYBPC3, TPM1, MSTN, MB, TTN, PROK2, HEXIM1, AMN, KDM4A, LDHA, MICAL2, ANXA6, GLT8D1, PDGFRB, RBM4
Column: 12935_2026_4169_MOESM4_ESM.xlsx-Sheet1-Unnamed_119

Genes (16): KEAP1, CYP4F2, PRPH, RYR2, HIGD1B, BCL2, MIPEP, PHB1, NR4A1, HDAC4, GDNF, LGALS1, COL6A1, TTN, MYBPH, CLIC2
Column: 12935_2026_4169_MOESM4_ESM.xlsx-Sheet1-Unnamed_120

Genes (15): COL6A2, LMOD2, SCN4A, TWNK, MYH7, RHPN2, RGS2, HMGB1, PIK3CA, APBB1, LIMS1, TOMM70, SUMO1, ATP2B2, GHSR
Column: 12935_2026_4169_MOESM4_ESM.xlsx-Sheet1-Unnamed_121

Genes (13): RGS4, SCN5A, PIK3R1, AKR1C3, HMGN2, APBB2, COL6A3, MYL2, CADM3, GJA1, TNNI1, UCN, MT-ATP6
Column: 12935_2026_4169_MOESM4_ESM.xlsx-Sheet1-Unnamed_122

Genes (14): MYL3, SCN10A, RPL3L, HYAL2, COL9A1, ALDH18A1, HRC, KCNE2, VEGFB, SERPINF2, LITAF, GJA5, MT-ATP8, HMGN3
Column: 12935_2026_4169_MOESM4_ESM.xlsx-Sheet1-Unnamed_123

Genes (13): FOXP1, HSP90AA1, SLC8A1, PPARG, MYL5, PYGL, HSPA1B, BDNF, LMNA, COL9A2, ACTC1, SLC22A6, CACNA1C
Column: 12935_2026_4169_MOESM4_ESM.xlsx-Sheet1-Unnamed_124

Genes (13): PYGM, COL9A3, SLC8A3, NHERF1, LRCH3, MAPK12, HTR1D, MYOG, NPR2, CACNA1D, HSPA2, MT-CO1, BMP10
Column: 12935_2026_4169_MOESM4_ESM.xlsx-Sheet1-Unnamed_125

Genes (14): SMPD3, MAFF, ADIPOQ, COL12A1, PPP1R12B, SHH, MYL3, SLC9A1, HSPB1, BIN1, CACNA2D1, TRAPPC11, HTR2A, MT-CO2
Column: 12935_2026_4169_MOESM4_ESM.xlsx-Sheet1-Unnamed_126

Genes (13): FOXJ2, ATP1A1, GLRA1, SHOX2, ID2, COL13A1, HTR2B, MT-CO3, CACNB2, ORAI2, RTN2, SOD1, ABCG2
Column: 12935_2026_4169_MOESM4_ESM.xlsx-Sheet1-Unnamed_127

Genes (14): PRKDC, SRI, RYR1, MAP1B, ID3, NEUROG1, NIBAN2, DNAJC19, CXCR4, GNAO1, FGF11, CD34, MT-CYB, HTR7
Column: 12935_2026_4169_MOESM4_ESM.xlsx-Sheet1-Unnamed_128

Genes (14): ATXN1, IER2, BMP2, MTM1, TMEM38A, ZDHHC21, GPER1, PRKG1, OXSR1, KLHL40, SRF, ACTG2, MAP1LC3A, ATP1A2
Column: 12935_2026_4169_MOESM4_ESM.xlsx-Sheet1-Unnamed_129

Genes (13): STAC2, MT-ND1, ANK2, ATXN2, TMOD4, MAP2K3, CTNNBIP1, ADK, NFATC3, CALM1, BMP4, STC1, IER3
Column: 12935_2026_4169_MOESM4_ESM.xlsx-Sheet1-Unnamed_130

Genes (13): ZC3H12A, NPPC, SCN4A, BMPR1A, COX4I1, REM1, PTAFR, MT-ND2, ATP1B1, TACR2, MAP3K7CL, ITGA2, IFITM1
Column: 12935_2026_4169_MOESM4_ESM.xlsx-Sheet1-Unnamed_131

Paper: PMC12903524 (part 2 of 3)
